Paper: PMC10661325
Source: Rummagene, which extracts columns of genes from supplementary tables. Genes are given as human symbols even where the study used another organism, and not in the table's order.

Column: Table_1.docx-0-Cholesterol_homeostasis_genes
Caption: genes (AAGs) were retrieved from the MSigDB team (Hallmark Gene set) as indicated in **Table S1**  Click here for additional data file
Genes (74): SCD PMVK ATF5 GLDC PDK3 TNFRSF12A EBP TMEM97 CTNNB1 ACAT2 ECH1 STARD4 JAG1 ATXN2 GPX8 HMGCS1 ABCA2 IDI1 MAL2 HMGCR CLU FADS2 ACSS2 FBXO6 PLAUR ALDOC GUSB MVK PCYT2 GSTM2 SEMA3B TM7SF2 NIBAN1 ALCAM CBS SREBF2 ETHE1 MVD STX5 NSDHL ADH4 ERRFI1 LGMN SQLE PNRC1 FABP5 PPARG GNAI1 ANTXR2 ACTG1 ATF3 FASN LSS ANXA5 CD9 LDLR NFIL3 PLSCR1 LPL SC5D FDFT1 DHCR7 CXCL16 CPEB2 CHKA CYP51A1 LGALS3 HSD17B7 TP53INP1 FDPS S100A11 TRIB3 AVPR1A ANXA13

Column: Table_1.docx-0-Angiogenesis_genes
Caption: genes (AAGs) were retrieved from the MSigDB team (Hallmark Gene set) as indicated in **Table S1**  Click here for additional data file
Genes (37): FSTL1 TNFRSF12A APP KCNJ8 OLR1 ITGAV MSX1 PTK2 FGFR1 PGLYRP1 TIMP1 NRP1 SERPINA5 THBD LPL VCAN PRG2 POSTN JAG1 SLCO2A1 TNFRSF21 JAG2 COL3A1 S100A4 LUM CCND2 PF4 APOH VAV2 CXCL6 VEGFA LRPAP1 VTN STC1 SPP1 COL5A2 PDGFA

Column: Table_3.xls-Sheet1-node1
Caption: Figure 2C . Correlations between 73 CHGs were analyzed with the String website ( **Table S3**)  Click here for additional data file
Genes (55): ANXA5 EBP GPX8 ADH4 GNAI1 FDFT1 ETHE1 PPARG AVPR1A ERRFI1 FBXO6 FDPS CTNNB1 ATF3 NSDHL CD9 LPL PMVK ACTG1 HMGCS1 GUSB CLU TP53INP1 MVD FADS2 PCYT2 MVK CYP51A1 HMGCR ANTXR2 SC5D S100A11 GLDC PLAUR JAG1 ACAT2 LSS ALDOC TM7SF2 SQLE DHCR7 NFIL3 FABP5 TNFRSF12A LGMN LGALS3 ALCAM SCD SREBF2 LDLR ECH1 GSTM2 HSD17B7 ACSS2 ATF5

Column: Table_3.xls-Sheet1-node2
Caption: Figure 2C . Correlations between 73 CHGs were analyzed with the String website ( **Table S3**)  Click here for additional data file
Genes (59): TRIB3 ANXA5 TP53INP1 MVD ADH4 JAG1 FABP5 AVPR1A PNRC1 SQLE PMVK ALDOC NSDHL CLU GSTM2 ATF5 ANTXR2 SREBF2 ETHE1 LGMN LPL ALCAM LDLR HMGCR LSS ECH1 HSD17B7 FDPS PLAUR TMEM97 TNFRSF12A PDK3 PPARG PCYT2 SCD TM7SF2 GUSB LGALS3 DHCR7 EBP STX5 CYP51A1 MAL2 HMGCS1 GPX8 SC5D FDFT1 CTNNB1 S100A11 GLDC MVK ERRFI1 CD9 NFIL3 GNAI1 ATF3 ACSS2 SEMA3B FADS2
